Gene lists read by software from the paper's tables and supplementary files (Rummagene). Names were converted to human gene symbols, whatever the organism studied; row order is not kept.

Genes (45): A2M, ADRA2A, AMER2, ANO2, ASMT, BEGAIN, C2CD4A, CBX2, CCDC13, CCDC181, CKMT1A, COL4A1, COL4A2, CTSH, DIRAS3, F2R, FOXS1, GNB3, GPRC5B, GPX3, GRAMD1C, HES6, IMPG1, KRT18, LYPD1, LZTS1, MECOM, MPPED2, NGFR, NLRP12, NRL, NTRK3, OXTR, PDLIM3, PDZD2, PLEKHB1, RXRG, SLC16A3, SST, SYPL2, TCF15, TMEM176A, TMSB15A, TNNC1, VXN
Column: 13287_2022_Article_2827.nxml--GeneSymbol
Caption: in induced photoreceptor cells derived from EYS-RP patients, we compared the expression profiles of 58,**2**  Downregulated genes in EYS-RP-derived photoreceptor-like cellsLZTS1SSTTNNC1FOXS1ANO2HES6NLRP12KRT18CKMT1ADIRAS3PDLIM3C8orf46ASMTCOL4A1LYPD1C2CD4ANRLCOL4A2LINC00463ADRA2ANTRK3NGFRMPPED2AMER2CTSHPDZD2TCF15F2RGRAMD1CGPX3BEGAINTMEM176AA2MTMSB15AGPRC5BIMPG1PLEKHB1SYPL2SLC16A3CBX2CCDC13MECOMRXRGCCDC181GNB3OXTR

Paper: PMC8996485
